Paper: PMC5143344
Gene lists read by software from the paper's tables and supplementary files (Rummagene). Names were converted to human gene symbols, whatever the organism studied; row order is not kept.

Column: fmicb-07-01975.nxml--Gene_symbol
Genes (9): EIF2AK2, GAPDH, IFIH1, IL10, IL6, MX1, SMOC1, TLR3, TLR7
